Paper: PMC6687864
Gene lists read by software from the paper's tables and supplementary files (Rummagene). Names were converted to human gene symbols, whatever the organism studied; row order is not kept.

Column: MGG3-7-e832-s003.xlsx-Hoja1-Supporting_information_Table_S3_Deregulated_genes_by_the_rs12416605_C_T_alleles_variants_and_included_in_the_cancer_cathegory_according_to_DAVIDGO
Caption: set of differentially regulated transcripts that were related to cancer according to DAVIDGO (Table **S3**)  Click here for additional data file
Genes (44): SERPINE1 CALCA C1QTNF3 ID1 SLC19A1 GSTO2 TERT PPP2R1B IL1R1 APAF1 CXCL12 RPA1 TP53 IL10RA PLAT PRLR CES1 FANCA HAS1 PLAU CFLAR ABCB1 ESR2 LHCGR TGFA AXIN2 ESR1 MMP1 KIR2DS4 TRDMT1 CCR5 AKAP9 LEPR KLK2 PTPN11 PPP1R3A IL24 RRM2B ACE TIRAP CDH1 IGF1 BRCA1 KIT

Column: MGG3-7-e832-s003.xlsx-Hoja1-Unnamed_1
Caption: set of differentially regulated transcripts that were related to cancer according to DAVIDGO (Table **S3**)  Click here for additional data file
Genes (42): HAS1 PLAT TERT ABCB1 IL1R1 TRDMT1 IGF1 TAP2 PRLR IL24 CDH1 FANCA LHCGR MMP1 C1QTNF3 RPA1 AKAP9 KLK2 APAF1 KIT ESR2 ESR1 PPP2R1B SLC19A1 IL10RA PLAU CXCL12 CES1 PPP1R3A CALCA SERPINE1 BRCA1 TIRAP PTPN11 AXIN2 TP53 KIR2DS4 ACE RRM2B CCR5 GSTO2 TGFA
